Source: Rummagene, which extracts columns of genes from supplementary tables. Genes are given as human symbols even where the study used another organism, and not in the table's order.

Genes (17): GAPDH FTH1 FASN SCD IGF1R ACLY LCN2 SLC11A2 FTL SLC40A1 ALK CHAC1 PTGS2 TFRC ROS1 STEAP3 ACACA
Column: mmc3.docx-0-Gene_symbol
Caption: Multimedia component 3

Genes (19): TNK2 PTK2B FER FES ROS1 ALK SCD TSSK2 PTK2 GCH1 IGF1R INSR GPX4 FRK SREBF1 JAK2 EGFR DHODH LTK
Column: mmc2.docx-0-Gene_symbol
Caption: Multimedia component 2

Paper: PMC10009726
